Source: Rummagene, which extracts columns of genes from supplementary tables. Genes are given as human symbols even where the study used another organism, and not in the table's order.

Genes (2196): CYBC1, UNC93B1, SLC25A3, NDUFAF2, UROS, UHRF1, LLGL2, LAYN, ADAMTS13, SGCE, IFT140, DRAM2, RAB3GAP2, SEC62, ASB1, PABPC4, MED6, ZZEF1, PHF14, SCAF4, CCDC181, ZBTB17, SCYL1, SIKE1, NFKBIA, MYO9A, XRCC3, GPS2, TRAPPC2, GABPB2, TMEM147, TNNT1, F3, ZNF195, ACTG1, KCTD9, ARNT, FN3KRP, PRMT3, SPG7, PHYKPL, FDFT1, GPATCH4, TMEM53, PTK6, UNC45A, DDB2, MORN4, MPRIP, DCXR, GIGYF2, RAB5A, ZWINT, SLC3A2, PMPCB, ERC1, WDR20, KAT6B, MIF4GD, SLFN12, AMZ2, DTNB, GALE, FBRSL1, NKTR, TTC5, CD164, PRP4K, ZNF341, CLCC1, AFF1, ZNF789, GSTP1, RGP1, FOXRED1, UBE3A, CHAMP1, WDTC1, MED22, TMUB2, ARHGAP26, UBL5, KIF16B, SURF2, WDR62, DNAJB6, PAQR3, R3HDM4, MCRIP2, ZNF107, MTF2, UGGT2, XPO5, FAM193B, DIS3L2, KCTD17, ELOB, PFKFB2, TRIQK, IL17RC, GMPPB, PRMT2, PPFIBP1, MUS81, NSMCE1, SYNM, FIGNL1, ZNF226, COQ8A, DTL, SMARCA4, MLST8, TMBIM1, IRF2, CDHR3, KPNA1, RUVBL2, RIMOC1, RESF1, CORO6, COPA, KLC4, USP16, UBE2C, WAC, SLU7, IL18, COL1A1, TMEM218, USP54, RNF146, METTL5, BLOC1S6, SLC7A6, TMEM14B, CWF19L1, BIRC7, GLA, NOC3L, GIPC1, SYVN1, AFG2A, MYCBP, ARAP1, PGAP3, REXO5, ZNF287, DECR1, IDH3B, RPL41, KRTCAP2, AKR1E2, FAM114A2, PPP6C, PRKRIP1, TTLL3, RPL9, SFT2D1, ADIRF, PREB, PCSK6, MYO6, PNP, MKI67, NDUFS4, PMM2, SNED1, IKBKB, CORO1A, TNFRSF1A, CAP1, ADAMTS10, PROSER3, LAS1L, BAX, NEDD1, AXL, C1QTNF12, PBXIP1, LMBR1L, FRMD8, DAG1, GOLGA7, YLPM1, REPS1, LARP4, BPTF, POLN, SDR39U1, NSMF, SCHIP1, PKN3, LDLR, STK16, APTX, ABCC4, PRKAG1, ECHDC2, B3GAT3, TAF5L, NEDD4, FANK1, TRMT13, MGME1, UBE2Q2, TSPAN9, HPS4, FAS, GMPPA, KIF22, GFM2, LRRC1, TRAPPC4, ARMC9, RIN1, AMMECR1L, NDUFA11, DGAT1, SLFN13, TROAP, TRPC1, SLC75A1, AKAP1, RNF114, METTL3, SH2D6, ZBTB24, CACNG7, ASPM, NPLOC4, TRPV2, RANBP3, TCF3, MEN1, HSP90B1, PPIL2, TRIM16, AP1S3, NKAPD1, CCDC82, THRAP3, MRPL38, DALRD3, FKBP15, NEK3, STAT5B, BTRC, AP4M1, MINDY1, DDX27, GCAT, CIAPIN1, MCOLN1, RAD9A, RAP1B, DHX35, PPP1R12C, PADI2, AFTPH, GNB1, HDLBP, U2AF1L4, RNASEH2B, SEC14L1, CFAP20, ZG16B, SGSM2, AMT, ZNF639, HEXD, TSPAN4, TFAP2A, ZBTB21, NPHP3, FAM219B, CREBBP, CLASRP, XYLT2, LARP7, BCL9L, ACER3, NUP54, SLX9, SBF1, COX10, MAPK3, CERT1, ZNF267, PORCN, SPG11, FAH, VPS45, STK38L, FIG4, TIMM17B, TLE1, RAD51D, CYP2R1, TIMM44, CLMN, MAP3K7, POLR2I, ZNF514, ADCK1, GSN, ZCWPW1, ATR, IL6R, ACP1, RTN2, HOMEZ, ATXN2L, TMEM44, HDAC10, PSMD12, MYEF2, CRTC2, EIF2B4, METTL23, NPRL3, DDX50, SH3BP2, MBOAT2, DOCK9, ARID4A, FANCE, MGAT5, DNAJC2, TRDMT1, ADAM15, NT5DC3, WDR44, MAN2B1, CCNY, ITGB1BP1, MYH15, TSPAN14, CD151, ATOSA, DLGAP4, KDM2B, SELENOF, EIF3I, RRAGB, SLC33A1, YIPF3, SETD5, IFT172, DIABLO, THY1, PRKD3, RCBTB2, GATD1, CCDC138, GLIS1, NLGN2, TTC8, CEP104, KLC1, MTHFSD, RPL17-C18orf32, ETV7, ZMYND10, DENND1B, TMEM135, AKAP8L, SMOX, MT1X, C5orf22, GPR180, MTIF3, RABGAP1, WBP1, ANKRD11, EEF2KMT, TMEM127, PLOD3, DAB2, MOB1A, TFDP1, HADH, PRAF2, PLEKHH2, ZNF586, NT5C2, BMAL1, IDE, LCOR, DGCR2, DGUOK, CSTF3, EHMT1, GLS, NECAP1, R3HCC1L, ELMOD1, RFFL, PKIG, KDM6A, C6orf52, ANXA2, COPRS, PHPT1, BIVM, TNFRSF6B, GBGT1, ADSL, HMGXB3, CHPF, NARS2, ZMYND11, CEP83, KRAS, DPH1, AMOTL2, TMEM230, SKP2, PHLDB1, RPL19, RARS2, ARPP19, LRRC14, TATDN2, PKD1, SNX21, DHODH, PHF7, BSCL2, CAPN10, TMEM208, EFEMP2, QTMAN, DYNC1LI2, DAD1, GTPBP4, MRPS24, RTEL1, ANKRD18B, CEP164, BBLN, MARCHF6, PIGT, ETFB, EXOSC8, EMSY, TFRC, CX3CL1, JMJD8, DPP8, IL4R, PIGO, SPTLC1, NEMP2, HDAC7, MCM7, TM2D2, RWDD2B, GLUD1, VPS13C, NEMP1, RSRC2, XPNPEP3, OTUD7B, N4BP2L2, FBXW11, SPOP, HMBS, TPD52, KPNA5, RNF111, NDUFAF7, FOXRED2, PGPEP1, CPNE7, AKAP10, DNASE1, BCAR1, ERGIC3, LCLAT1, KRABD5, CALCOCO1, MAPDA, NUP42, INPPL1, UQCRH, DPP7, SLC26A11, CCNDBP1, PNKP, HELLS, TBC1D1, TMEM268, ANPEP, FYRD1, FBXL3, STEAP2, ITCH, ATP2C1, GOLGB1, ARHGAP19, TUBD1, ACAD8, TTYH3, SPOPL, RHOT2, NDUFV1, P2RX5, ZNF641, CRTC1, RBM6, TMEM68, COPB2, ZFYVE19, MRPS18C, HPS5, EML3, FCHSD1, SLC35A1, RIF1, CEP72, TAF1D, PODXL, PRKDC, DMKN, RNF31, IDH3A, QARS1, ZFTA, JOSD2, PRC1, DEPDC1, SENP6, CHD9, PINK1, TERF2, QTRT2, WASF3, RPS2, PHIP, DDX18, CRIP1, TBK1, HNRNPA1, GMPR2, ARF5, DRC4, PSTK, PPP4R3B, RBMX, SETD4, ITGB3BP, TNK2, TMCO4, CEP126, CNPY4, LRCH3, MATCAP2, MATR3, ARHGAP5, YBX3, MST1, ROBO3, AP1G2, PHGDH, DPCD, SYCP2, PPIL3, PFN2, CPEB4, SLC12A9, GPS1, HK1, CSK, CEP290, CCDC28B, MIGA2, ZFYVE21, WNK1, TRMT10B, POLR3A, LYSMD4, SETD9, SPAG4, RNPEPL1, SANBR, RAPGEF2, TWF2, IRF5, ARRDC1, ENDOV, KMT2C, PEX1, TAF1C, TAB3, TMEM116, PLGRKT, FTSJ1, HEXA, TINF2, POLR1A, PPM1M, BKGD, DEF8, NBR1, IGF2BP3, GET4, ZNF142, NLRX1, CPEB3, NAT9, GON4L, PABPC1, SEC31A, DVL3, TIMM50, TTC23, DOCK6, MTO1, FAM133B, LARP4B, TM9SF4, DNAJC19, SNU13, RPSA2, IFT27, PPIE, DCUN1D4, RIPOR3, CSAD, SEMA4C, ING4, BLTP1, SLC2A4RG, AOPEP, SLC67A2, RAD51, TRIM28, ZNF606, ANKRD42, FTCDNL1, SEPTIN2, ORMDL2, SMAD5, MAEA, OGFOD2, SAYSD1, ALDH3B1, CCDC90B, OAS3, DGKQ, GBF1, ABCA2, SPECC1L, TXNRD2, CERS4, ERBIN, FGFR1, THRB, RBPJ, FAR1, KRIT1, AGAP4, DZIP1L, KANK1, ELAC2, NCAPH, MGAT4B, TMEM191B, BICD2, PPP4C, TDP1, MTCP1, CYLD, NTHL1, STX3, DDX31, MFSD1, PACS2, NR1H3, TAFAZZIN, PI4KB, PIKFYVE, CES2, LRRC27, SPAG5, CTC1, TPP1, EFHC1, NPEPPS, PARD3, HSF4, CACTIN, ZNF561, OGG1, PSRC1, IFT80, NOL11, NAGLU, TJAP1, ACADVL, HARS1, INTS11, IDH3G, P4HA2, CARD8, SEH1L, FBXO9, NRG2, CEP120, IRF3, ZNF426, STXBP1, PITRM1, MYRF, SF1, DPAGT1, NAA25, UBA6, RHPN1, RTTN, CSPP1, ATF7, CCNJ, FXYD5, ETHE1, MED17, UBE2T, PPP1R8, SYTL1, DDB1, ZMYM4, WDSUB1, APH1A, ELF4, SMUG1, DEDD2, AKAP8, MDN1, GTF2H1, MOV10, TBC1D2B, PKP4, CAMTA2, PCBP4, MLXIPL, KLHL24, GANAB, FGFR3, TMEM33, CENPN, SERPINB6, DDX19A, RAB28, COA1, HSPA9, RIT1, BCL2L13, DNA2, FBXL4, XRRA1, ABHD2, MBTD1, CNIH3, FAXC, ZNF467, DISP1, PTPRF, CYB5R5, CERS2, NONO, FBXO42, SLC29A4, MICAL3, C1orf174, TMEM220, PHC3, DCTN1, TUBA4A, HIC2, AIRIM, NDUFS8, ZNF33B, BCLAF3, AMPD2, GSS, LRRCC1, SREBF1, C1orf35, ERCC2, AP1G1, PIGS, CLPX, IFRD2, SNAPC4, ETFA, GRIN1, DICER1, OTUB1, NUDT22, SFSWAP, MAPKBP1, SLC25A45, RMC1, MYNN, CTBP1, JADE2, TTC13, DDX47, COPS3, ARMC8, MXI1, SNX13, RAB4B, FGGY, GPX4, GCSH, SMAD4, CAMSAP2, DROSHA, PARD6A, CUEDC1, ATP6V0A1, PPIH, RAF1, SLC37A4, BCL2L12, GRK2, ZUP1, MLH3, ELP5, PRORP, ZXDC, RPAP1, ENOX2, GRB10, LTBP1, SETDB1, PTMA, ZFAND4, KAZN, KIAA0753, CTNS, NDUFS2, DHPS, CHRNB1, LONRF3, PAXX, FASTK, SNRPC, KIAA1549, RELA, TBC1D15, RABEP1, SLC48A1, OSBPL3, RNF213, BBS5, HDAC6, ANKHD1, LIG1, CIMAP1B, SLFN11, ACAD9, RIPOR1, TPCN1, SBNO1, ZDHHC5, SLC25A37, TBL1XR1, KRABD2, ALDOC, SNX16, TSEN54, BEND7, PTGES2, AP2M1, PCGF3, NARF, POLR1C, AFG1L, RO60, SEPTIN11, BCKDK, GGA3, FOXJ3, GAREM2, CYP20A1, ASCC1, RACK1, CDCA7, STX2, DRC12, SLC24A1, DTWD1, ILF2, MCOLN3, AGPAT4, TCF7, APEX1, HLTF, AKAP9, FUNDC2, SZT2, SEL1L, RPS6KB2, PLXNB1, AGAP1, TYRO3, B3GALNT1, PTCD3, DDX55, CCDC88A, NDUFV2, NECAB3, TCEA1, SIRT2, ATP2A2, ACAT1, ILKAP, UBE2R2, FERMT3, HMGCL, STEAP1B, TMEM150A, IGFLR1, LRPPRC, MINK1, SELENON, RPL31, L3MBTL2, ALG3, MIB2, CEP76, CYB561D2, ESPL1, ATAD3B, MYD88, GUSB, ERCC8, ADAM9, SMPD1, ABCC3, ATG12, POLD1, ARHGEF40, OBSCN, TRIM37, PDCD2L, ADAMTSL5, TIA1, OCIAD2, NADK2, DZIP1, MAT2B, GTF2A1, PICK1, TRERF1, MAPK9, DGLUCY, OS9, MIOS, GAPVD1, ATG9A, PLA2G12A, BRF1, IRF9, CDS1, PKD2, PEX2, ZSWIM8, CCDC159, MKS1, BLTP2, KCNAB2, EIF4A1, PTPN20, IP6K2, CEP70, ATP7B, MCEE, ATAD2B, ANKRD13B, RNF167, DEPDC1B, TNFAIP2, DESI2, USP11, CHKB, HM13, NDUFA10, TM7SF3, CCN5, PDS5A, YY1AP1, PIK3C3, SNX15, SLC9D1, NIF3L1, DENND1A, TMEM234, TRMT6, ZBED11, EMC4, PYCR2, CREBZF, SCMH1, PLPP1, SIRT6, SEPTIN10, METTL2B, NEIL2, RPL13A, NCSTN, PI4KA, SLC29A1, ABCA7, EEF2K, RPP30, ACCS, SLC25A44, OAS1, IRAK3, EFR3A, ZKSCAN5, JTB, BLOC1S3, PKN1, KLHDC4, PCK2, ZNHIT1, LOXL2, PUM1, NT5C, CTSL, PIP4P1, POFUT2, SEMA4B, DMTF1, SASS6, FBXO11, MAZ, PSMC1, MPHOSPH9, BCL2L2-PABPN1, CCNJL, ZBTB35, TPP2, LARP1B, NOP16, MARCHF7, LRRC20, ZNF74, LIAS, GSTO2, JAK1, PABIR3, POLD2, GLOD4, PSEN2, NUDT2, TGFB1I1, LRP1, HSCB, VAMP2, COPS5, SLC35A5, SSX2IP, RPL38, B4GALNT3, LAMB2, RAD52, TMEM141, FANCA, PRKRA, RELT, RYR1, CSDE1, TMEM184A, HPS1, SFMBT1, HACL2, NME6, FAHD2A, B4GALT3, FKBP7, MTG1, ACBD5, ARHGAP4, SYNGR1, RNF185, ABHD11, TRAIP, PSEN1, POLK, AUP1, RPS6KL1, TSPAN18, DGKZ, SYP, SLC2A8, SETMAR, TBC1D25, SLC35B3, ALS2, TASOR2, THADA, PTK2, FANCI, STUB1, ISYNA1, ADCY6, ZNF544, LDLRAP1, DPP3, UNK, ATP6V0B, DRC9, NUP214, MYBBP1A, TRIM6, CHEK1, PASK, SLC35E2B, SP110, ZNF875, GARIN2, RBM15, NAMPT, IL17RB, CCNL2, ZNF7, MLX, RMND5B, DCBLD1, PIN4, XPO1, MRPL55, CCDC24, ENC1, NAA16, NEK1, TRAF3IP2, ADA, AHI1, CPSF7, RFNG, AASDH, MLF1, EPB41L1, DIMT1, RNASEH2C, MCRS1, LAMB1, RRAS2, TRIP10, CARF, PFDN5, CNNM1, CEP57L1, FLAD1, VRK3, NOP2, METTL17, POLR3D, MNMIP1, SKP1, FSCN2, SFXN1, CHPF2, MSL1, VAMP8, ACSF3, PIGV, ATRX, POP5, CRACR2B, MAP4K2, TMEM254, SEC63, PSMA4, CAD, CTBP2, GPRC5C, ACD, BICRAL, ANGEL2, PBRM1, RASSF8, TBC1D20, SAFB2, KATNAL2, HNRNPC, PBX4, SMC3, TFDP2, PPARA, RAB34, SLC16A5, SH3YL1, MPZL1, PARP11, IFT122, TMEM79, SMARCC2, MMS19, PNPLA7, CLCN2, DPM1, CC2D1B, WIPI2, DMXL2, RNF34, TVP23C, CUL7, CEP97, TIMM23B, PDCL, PABPC1L, OSBPL2, ARFRP1, MED15, PIK3IP1, TBCD, MARK3, IGHMBP2, PLD2, SEMA3F, CTSZ, RTF2, ALDH3A2, ASAP1, RPLP0, NDRG4, BBS1, NDUFAF5, CLIP1, SAPCD2, FMR1, MAP3K12, PFDN1, HMGN1, MAN2C1, IMPDH1, ZNF354A, GLI2, TFR2, ITPRID2, KAT7, COL13A1, NAP1L1, CEP89, ACSF2, INF2, ADNP, NADSYN1, FLNB, NPHP4, INO80E, DKC1, PMS2, DUS4L-BCAP29, NEXN, MED24, FKTN, FPGS, ATP11C, NPAS1, CASP7, CTSA, SETD2, NRSN2, FAM169A, NCAPD3, LUC7L, VPS28, BORA, PTBP1, MOCS1, NPM3, ARHGAP21, WARS1, ZNF680, ZNF519, TCEAL4, APOO, MED12, RBSN, CYB5R3, ARGLU1, GCDH, GPAA1, MED23, MED27, UBE3B, HSD17B6, ATRIP, HTRA2, THAP3, TMEM41B, CIB1, HECTD3, XPOT, EIPR1, TNS2, TMEM267, MXRA8, STIL, NUP98, SLC43A3, SLC20A1, PALD1, ADARB1, WASHC2A, ARFGAP2, ZNF335, CLDN12, GMIP, DNAJC24, ERI3, PEX11G, SLC25A12, COQ6, NEO1, SLC35E3, PDK1, GRIPAP1, XAB2, HACD1, MTIF2, IPO4, TRPM4, MRPL20, GRINA, PLPPR2, PSMD4, NXF1, ENGASE, GALNT11, TPSG1, EIF4G1, S100A13, FAAP20, ITFG2, ARSA, RAB26, NRDC, SPECC1, MRI1, SLC35G1, SPIN3, ZNF276, SNX17, VPS51, POLG, TBC1D5, ZNF566, RABL6, NEIL1, RAB31, SPG21, ZSCAN32, HDAC1, PRDM2, CTSH, TIAM2, RABGGTA, CCM2, CEP350, MACF1, ST3GAL3, HIKESHI, GMFB, HP1BP3, SHMT2, CD46, INPP5F, C5orf34, ZNF532, CD44, TCEA2, NOL3, LMNA, HIBCH, VPS13B, TUBE1, PRKCZ, LTBP2, KDM5C, SAMD4B, DMPK, ARHGAP1, RAN, CC2D1A, SMTN, DNAJB4, PAK1, TMEM91, MICAL1, LSM7, GALT, WDR73, SRP14, ZNF185, ZBTB33, INTU, ITGA10, GGA2, PHTF2, CFAP119, AARS1, IARS1, CCDC150, TM9SF3, ACADM, BPNT2, MSRB3, RETREG2, RPL17, LIPT1, PARPBP, TNRC6B, ATP5MJ, MAP4K4, CDK5RAP2, SHF, TMEM59L, BMP1, NSD2, SLC22A5, RNF123, TP73, HDGF, POLR2J3, HINT1, IFNAR2, C2CD2L, MICALL2, METAP1, SH2B1, CMC2, NDEL1, LIG3, NEBL, DOCK5, BBS2, RPAIN, UIMC1, PITPNB, MRRF, CYBA, NLN, PLEK2, PLCG1, GLB1, CLK3, NICN1, FBXO44, KANSL2, NUP85, MAN2A2, RFX2, ANGEL1, NAV2, TSNARE1, C1orf50, SPIN1, VMP1, TBCE, CAPS2, ABCB6, IMMP1L, IFT88, SELENBP1, METTL13, MEIS2, LAMP1, ATP13A3, PWWP3A, CRIP2, NR2C2, SLC25A13, MYCBP2, NUBP2, DENND5A, RNF8, MYPN, ZNF706, HROB, LRRC23, PPT1, PTGR2, TSPAN17, SORBS3, PRPF40B, RGL3, DEDD, UBXN11, FTO, OTUD5, LRRC28, CFL2, PTOV1, SIL1, POMGNT1, GUK1, PARP16, CDC42, ANK1, EIF3B, KPNB1, TIMELESS, FAAP24, THAP6, CYB5R2, STRADA, TRAPPC3, HLA-A, PFKL, ANKZF1, SLC35B1, LARS1, ALDH4A1, CTU2, PPM1F, USP5, LTBP3, URB1, TJP2, MBNL1, PPP6R3, AKR7A2, LETMD1, TRADD, DDX5, MCAM, TOR1AIP2, EXOSC2, GIT1, PLAGL1, CAP2, SPNS1, RPS6KC1, EAF2, MOK, ZNF180, FBXW5, NEURL1B, OGT, PTPN18, PHF12, ALDH7A1, GATA4, TBC1D16, CENPT, HNRNPLL, MTA3, ARMCX5, WDR43, DNHD1, BIRC6, TMEM185A, SLC27A1, AHNAK, TCTN3, UBXN6, TTC31, ADM, AKAP13, SH3GLB2, NDUFS3, FCGRT, ELOA, SHFL, STAMBP, P2RX4, NF2, MPPE1, GTF2B, TPCN2, WASHC2C, RPRD1A, PEDS1-UBE2V1, ANXA11, ZNF653, UBQLN1, MCFD2, MLXIP, SLC52A3, TSC2, YJU2B, IQGAP3, DNAJC27, SMYD2, ARL16, CUL4B, SBF2, DENND6B, ACBD4, UBR5, CTSB, WDR35, IL32, ZNF438, RPE, PGM3, AHRR, MAP2K7, FAM3A, TAF2, RBM39, PDPK1, DTX2, COQ8B, ARHGEF3, CTSF, KANK2, SGSM3, CAPRIN2, GALK1, GAS2L3, VTI1A, SUCLA2, C19orf25, AKT2, CLEC16A, COQ3, BAIAP3, RAB40C, IPO8, USP34, AP5Z1, PHKG2, ZC3H4, CRLF1, TOR1AIP1, TRMT44, RPS25, METTL25B, TLE2, TONSL, NDUFB2, VIM, KIAA1191, PEX5, SNX7, ADGRL2, RBCK1, GABARAPL1, TNS3, SDHD, BRCA1, CTSV, ZNF473, DDX11, RANBP2, SCNN1B, C16orf86, IP6K1, PNISR, SMARCA2, SEC22C, RFC2, ZNF92, HFE, GORASP1, VPS26B, AP1AR, MOSPD3, KIF27, KIRREL1, UEVLD, KIAA1217, MPND, KCTD20, RACGAP1, IRAK1, PXN, GEMIN8, FGD4, VPS37C, CLN3, FNDC4, ZNF780B, OXR1, INTS6L, LTA4H, LIN37, LYRM7, PEX16, TSLIG1, GAB3, CD302, FAM76B, RNF13, ARHGEF1, EWSR1, RBM23, EIF3D, MIER3, GGT5, REPIN1, ZNF721, G3BP2, TUBA1A, ZNF821, DHX33, ROBO1, USP32, MPV17, TPGS2, RAPGEF3, TM7SF2, SFXN5, BLVRB, NRIP1, SEC24C, WASHC3, TMBIM6, RNF170, MBD6, NPHP1, RELL2, MKRN1, RPL4, PDPR, PVR, MRPS22, MPI, CHN1, JPT2, CARD19, FRYL, RPL10, TAF6, EXOC2, DNMT1, NQO2, EEF1AKMT1, TSC22D4, UFD1, DPF2, INTS7, CLK4, FDX2, CLN6, LYPLA2, PRRT3, FKBP10, DYRK2, TNFAIP3, UBR4, NEURL4, PER2, SPAG1, ZNF568, PSMD13, ANKRD18A, ZNF81, GGT1, TMEM170A, ABCD4, RARG, CDCA3, UBE2J2, MTHFR, SHKBP1, SMYD5, WDR27, NR3C1, SMIM14, ST7L, SOD1, ZMPSTE24, ATE1, SERINC5, ADCY3, ATG4D, FAM221A, HEATR3, DNAJC7, VRK1, TRNT1, CHD8, ZNF133, SHC1, HNRNPM, SART1, ZNF232, ANKRD54, BRAT1, ENTPD6, QRICH1, DCLRE1B, ATP5F1B, BAP1, AP3B1, CDK5RAP3, UNKL, PDCD2, RGS14, XPO4, FUBP3, ABHD14A, KIF23, NUSAP1, AGPAT2, ANAPC5, SWAP70, MAPK12, DDX23, HPCAL1, ATPSCKMT, GFUS, ABCB9, RPS6KA4, SEPTIN9, DAGLB, CHST10, MGRN1, YPEL5, CARS2, TMEM161A, PHF21A, UBE2F, THOC6, SNX5, BCS1L, CPSF1, DUS1L, TUBGCP2, SS18L1, CIRBP, AKAP11, PNPLA2, MAPKAPK5, KIAA1549L, CENPI, DCAF11, SETD6, RCCD1, C14orf93, TUBB2B, CCDC117, SEPTIN3, SHOX2, B4GALT7, UBAP2, TRIM65, PTPRA, ZNF266, EMD, HSF2, ZNF10, ZNF33A, ALG11, TAF8, HAUS4, LTBP4, PGGHG, ZSCAN31, CCDC25, ACO2, C21orf58, RPL13, GORAB, ELMOD3, POGLUT1, SOS1, MCRIP1, FTH1, UBE4B, FAM227B, CCDC91, RAB5IF, MRPS28, PRRC2B, AARS2, ZNF487, GLYR1, TMEM25, MLH1, SPINT2, KHDC4, DPM2, ZNF214, ARMC10, DDX39A, KCNG1, SLC39A9, EMC1, STOML1, CPSF3, VWA1, ZNF692, DCAF16, ABHD12, FAM228B, TMEM120A, LAMA5, CAST, PIK3CD, RPS6KB1, DNAJC17, MTERF4, MAN1B1, CNBP, SLC4A3, PDK3, TRNAU1AP, HBP1, KANSL3, NADK, UBA2, USP25, TMEM156, DCAF15, ZNF621, HAX1, ZFX, MMS22L, SUGP2, RHOT1, RPS16, HOOK2, RUSC1, DOK4, TCTN1, L3MBTL1, ADAM17, PARP6, HIVEP1, THAP12, ZSCAN25, DENND3, ANKRD27, EML2, MTOR, APBB3, SNX14, APOE, TCIRG1, UFM1, PITPNM1, PMPCA, SEC11C, FUZ, PPP6R1, DNM2, ATP5F1D, FANCL, EXOC3, NOL10, NME4, HMG20B, CSNK1G2, TMEM201, SIGMAR1, POLR2G, ACOT8, SLC4A11, RPS6KA3, NR2C1, SCARB1, PQBP1, METTL8, GTF2IRD1, CNOT8, PIDD1, SUN2, C2CD3, KDM6B, TTLL1, PGAP2, MAP3K3, TTC19, TATDN1, AP5S1, ETF1, PALM2AKAP2, CFAP20DC, TOPORS, D2HGDH, NCOA2, TMEM161B, ZNF655, TNK1, BFSP1, SSH1, RMP64, ALKBH6, COMTD1, ALDOA, MUTYH, ULK3, YBX2, TLE3, AAAS, TUBG1, TKFC, PIGA, NGDN, SCFD1, GMFG, TRMT2A, ZDHHC6, SUN1, IL31RA, SLC4A2, HNRNPH1, HSPA5, ARMCX5-GPRASP2, ZNF550, CAMK2G, MVD, SF3A2, PRIM1, FASTKD5, PHF20, STK4, COQ7, NAA60, GOLGA3, ACOX1, ABI1, CAPNS1, BOD1L1, LRRC40, DNAJB14, NAB1, SYTL2, OSBPL6, TECR, ABCF3, MTMR3, ZNF264, DNAJC4, PEX6, FLII, PCCB, TMCC1, PTGDS, ACTB, MFSD11, AFMID, ATP11A, PLEKHM2, NAGK, MICAL2, FCF1, UAP1L1, HEATR6, HAGHL, TYK2, SYDE1, NUDT13, SLC25A39, PANX1, APEH, EMP3, HIPK3, HNRNPA2B1, USE1, TBCEL, RBM10, NAA10, STAT2, AQP11, BHLHE40, CRAT, MIEF1, CASKIN2, FLCN, ARHGEF39, MYSM1, WDR19, WIPF2, PPP6R2, UHRF2, ELP4, DENND10, ZGPAT, CHD2, BTF3, CENPS-CORT, MINDY3, COMT, KRT15, IZUMO4, DLG4, SEMA4G, PRSS27, NMRK1, CRELD1, ADGRB2, GLCCI1, BMS1, FHOD1, TAOK3, PSMD11, PIAS3, ATP2B1, BANP, ZNF138, GATAD2A, ITGB1, GGCX, LLGL1, POMT2, UBXN1, DRG2, EEF1A1, LRRFIP1, PHB2, NAA38, PACRGL, FNIP1, TRPT1, PILRB, PER3, RABGEF1, SIRT7, STARD3NL, RFC5, ENTPD7, OTUD6B, NME3, THOP1, CBY1, SPRYD3, TPR, SLC25A14, IMPDH2, WDR90, RBM3, FBXW7, GLIS3, MEGF6, MIGA1, TK2, EIF6, AGO1, MBP, UPF1, ACY1, EOGT, DDX3X, CDK2, CCAR2, NFS1, FAM111A, CLUH, PML, TMEM222, SEC31B, RASSF4, EIF2B5, ETFDH, MECP2, CD58, SKIC3, TAF5, TNRC6A, IFIT2, ARL6IP6, PSME2, SIRT5, KMT5B, ERGIC1, AACS, GRAMD2B, FAAH, HERPUD2, ARID1B, CSTPP1, BCKDHA, FAM135A, TMEM94, TMEM175, CHD4, GPATCH2L, CRYZL1, PSME3IP1, TMEM45A, PLEKHA4, CHMP1A, DPP9, CCDC106, MPDU1, DMXL1, ANKDD1A, POMT1, RNFT1, ANKRD13D, ZMYM6, ASPH, ARL6IP4
Column: KRNB_A_2413820_SM7007.xlsx-AS-gene-lists-RBM3_SI_-AS-genes-human_pancreatic_cancer_gene_symbol

Paper: PMC11575738
